Gene lists read by software from the paper's tables and supplementary files (Rummagene). Names were converted to human gene symbols, whatever the organism studied; row order is not kept.

Genes (8): ADAM17, AKT1, CBL, GRB2, MAP2K2, NRAS, PEBP1, PTPN11
Column: v1.xml-Table_1-Unnamed_0

Genes (20): ADAM17, AKT1, ARAF, CBL, GAB1, GRB2, MAP2K1, MAP2K2, MAPK1, NRAS, PDPK1, PEBP1, PIK3R1, PIK3R2, PTPN11, RAF1, RASA1, SHC1, SHOC2, SOS1
Column: v1.xml-Table_2-Unnamed_0

Paper: PMC6555634
